Paper: PMC4607481
Source: Rummagene, which extracts columns of genes from supplementary tables. Genes are given as human symbols even where the study used another organism, and not in the table's order.

Column: pone.0140870.s003.csv--Unnamed_1
Caption: Reference Kit (NanoString Technologies) was used to detect expression differences in 230 cancer-related genes (**S1 Table**)  Nanostring Data.Log2 Ratios of normalized gene expression from NanoString nCounter GX Human Cancer Reference Kit (NanoString Technologies; Seattle, WA) for effector domain deleted (dED) and wild type (WT) MARCKS expressing cells.(CSV)  Click here for additional data file
Genes (235): ABCB1 ABL1 AKT1 AKT2 APC AR AREG ATM BCL2 BCL2A1 BCL2L1 BCL3 BCL6 BCR BIRC2 BIRC5 BLM BMI1 BRAF BRCA1 BRCA2 CASP10 CASP2 CAV1 CCN2 CCNA2 CCND1 CCND2 CCND3 CCNE1 CD34 CD44 CDC25B CDC25C CDH1 CDH11 CDK16 CDK2 CDK4 CDK6 CDKN1A CDKN2A CDKN2B CDKN2C CEBPA CHEK1 CLTC COL1A1 CSF1R CSF3 CSF3R CSK CTNNB1 CXCL8 CXCL9 CYP1A1 DAP3 DAPK1 DEK DLC1 E2F1 E2F3 EGF EGFR EGR1 EPS8 ERBB2 ERBB3 ERBB4 ERCC2 ERCC4 ESR1 ETS1 ETS2 ETV1 ETV6 FANCG FAS FAT1 FGF1 FGF2 FGFR1 FGFR2 FGFR3 FGFR4 FGR FLT1 FLT3 FOLR1 FOS FOSL2 FRZB FYN GADD45A GAPDH GAS1 GATA1 GNAS GRB7 GUSB HCK HDAC1 HIF1A HMMR HPRT1 HRAS HSP90AB1 IFNGR1 IGF1 IGFBP2 IGFBP3 IGFBP6 IL1A IL1B IL4 IL6 IRF1 ITGB1 JUN JUNB KDR KIT KMT2A KRAS L1CAM LAMB1 LCK LIF LMO1 LMO2 LYN MAP3K8 MAPK10 MCL1 MET MLH1 MMP1 MMP14 MMP2 MMP3 MMP9 MPL MSH2 MSH6 MST1R MTA1 MUC1 MYB MYBL2 MYC MYCL MYCN NF1 NGFR NOTCH1 NPM1 NQO1 NRAS NTRK1 NTRK2 NTRK3 NUMA1 OGG1 PCNA PDGFA PDGFRA PDGFRB PGK1 PIK3CA PIM1 PLA2G2A PLAT PLAUR PLG PML PPARG PRKAR1A PTEN PTGS2 PTHLH PTK7 PTPN11 PTPRG RAD54L RAF1 RARA RB1 REL RET RRM1 S100A4 SERPINE1 SFPQ SIAH1 SOD1 SPI1 SPP1 STAT1 STAT3 SYK TAL1 TEK TERT TFDP1 TFE3 TFRC TGFA TGFB1 TGFBI TGFBR2 TGFBR3 THPO TIMP1 TIMP2 TIMP3 TNF TNFRSF10B TNFRSF1B TNFSF10 TOP1 TOP2A TP53 TPR TUBB TYMS TYRO3 WEE1 WFDC2 WNT1 WNT10B WT1 XPC XRCC5 YES1 YY1
